Source: Rummagene, which extracts columns of genes from supplementary tables. Genes are given as human symbols even where the study used another organism, and not in the table's order.

Genes (5): CD44, CDK4, GAPDH, MMP9, SOX2
Column: IJBMS-27-475.nxml-Table_2-Target

Paper: PMC10897558
